Paper: PMC12644672
Gene lists read by software from the paper's tables and supplementary files (Rummagene). Names were converted to human gene symbols, whatever the organism studied; row order is not kept.

Column: 41541_2025_Article_1298.nxml-Table_1-Marker
Genes (7): CD19, CD274, CD69, CD93, FCER2, PTPRC, SDC1
